Paper: PMC5654320
Source: Rummagene, which extracts columns of genes from supplementary tables. Genes are given as human symbols even where the study used another organism, and not in the table's order.

Column: v1.xml-Table_1-Symbol
Genes (19): PPIA, TAGLN2, PICALM, PDLIM5, EPS8L2, WDR1, STAM2, DAB2, RDX, EZR, NES, ZYX, RNF31, HIP1R, DBNL, PDLIM1, ACTN1, AGFG1, MSN
